Gene lists read by software from the paper's tables and supplementary files (Rummagene). Names were converted to human gene symbols, whatever the organism studied; row order is not kept.

Genes (234): ABO, ACE, ADAMTS1, ADARB1, ADORA2B, ADRB1, ADRB2, AIF1, AIM2, AMOTL1, ANPEP, ANXA2, APP, ASIC1, AURKA, AZI2, BCL6B, BHLHE41, CADM1, CAPN3, CASZ1, CAVIN3, CBX2, CCL25, CCL3, CCL4, CCR5, CCR6, CCR7, CD160, CD200, CD24, CD38, CD40, CDC45, CFH, CHKA, CLC, CLCF1, CLIC4, CLIP3, CLU, CNR2, COL5A3, CSF2RB, CST3, CTBP1, CTSL, CXCR2, CYP1B1, CYSLTR1, DAPK1, DAPK2, DDR1, DIABLO, DLG4, DLL1, DMPK, DOCK8, DSG2, DUSP5, E2F2, EAF2, EGR3, ELK1, EMD, EPAS1, EPHB6, ERBB3, ERN1, F2R, FBN1, FCER1G, FGD2, FGF2, FGR, FOXP3, FSTL1, GADD45B, GAS7, GNLY, GPAT2, GPS2, GRB10, GRIK5, GSDMA, GZMA, GZMB, GZMH, H1-0, HIP1R, HLA-G, HNF1B, HPGD, HPGDS, HPN, ID3, IER3, IFI27, IFIT3, IFNG, IGFBP3, IL12A, IL13, IL17RB, IL18, IL23R, IL4, IL5RA, IL6R, IL7, IRAK3, IRF8, JAG1, JAG2, JUP, KANK2, KCNH2, KCNQ1, KIT, KLK1, L1CAM, LAG3, LAPTM4B, LDOC1, LEF1, LGALS3BP, LIF, LILRB1, LRP5, LRRK2, LTA, LZTS1, MAP3K11, MAPK12, MARVELD1, MED1, MERTK, MLF1, MOB3B, MYBL1, MYH10, MZB1, NDN, NFATC2, NLE1, NR3C2, NR4A1, NR4A3, NSG1, NTN4, NTRK1, NUGGC, OAS3, OBSCN, OSBP2, OSM, PARD3, PAWR, PCLAF, PDLIM4, PERP, PHGDH, PIK3AP1, PLAGL1, PLXNA4, PML, PPARGC1B, PPP2R5C, PTCH1, PTGER2, PTGIS, PTPRC, PYCARD, RCAN2, RPS6, RPS6KA2, S100B, SELENON, SERPINE2, SERPINF1, SET, SGPP2, SIX4, SLC40A1, SMAD1, SMOX, SMPD3, SNCA, SOCS2, SORT1, SOX4, SPECC1, SPINT2, ST8SIA1, STRADB, STX8, SUMO3, TBX20, TBXA2R, TCF4, TCF7, TEC, TGFBR3, TIMP2, TLR2, TLR3, TLR7, TMTC4, TNF, TNFRSF10A, TNFRSF10D, TNFRSF18, TNFRSF4, TNFRSF8, TNFSF10, TNFSF13B, TRAF3IP2, TRIAP1, TRIB3, TRIO, TRPM2, TTN, TWIST1, TXK, UBD, VASH1, VCL, VEGFA, VIPR1, XBP1, XCL1, XRCC2, ZPR1
Column: JEM_20211118_TableS2.xlsx-RNAseq-Fig_S2c-RNAseq-Apoptosis
Caption: antibody production, and inflammation of respiratory system components, among others (Fig. S2 c and **Table S2**)  shows fold-changes underlying the IPA Diseases and Functions analyses in Fig. S2, c and d and Fig. S3 d  Click here for additional data file

Genes (171): ABCG2, ACE, ACVR2A, ADAMTS1, ADORA2B, AICDA, AK5, AKAP7, ANLN, APOD, APP, AURKA, BCL6B, BLK, C5AR2, CA2, CADM1, CAPN3, CCL3, CCL4, CCR1, CCR7, CD200, CD24, CD300A, CD38, CD40, CD79A, CD86, CDK2AP1, CFH, CHKA, CLU, COCH, CSF2, CSF2RB, CST3, CTBP1, CTDSPL, CX3CR1, CYP1B1, DDR1, DIABLO, DOCK1, DOCK8, DST, DUSP22, DUSP5, EGR3, ELK1, EPAS1, EPB41L2, ERBB3, ERN1, F2R, FCER1G, FGF2, FGR, FLT4, FOXP3, FTL, GADD45B, GNLY, GPSM1, GRB10, GSTM1, GZMB, HLA-A, HLA-G, HMOX1, HNF1B, HSF4, HSPA6, IER3, IFNG, IGFBP2, IGFBP3, IKZF2, IL13, IL17F, IL18, IL3, IL4, IL6R, IL7, IRAK3, ITPKB, JAG1, JAG2, JUP, KIT, L1CAM, LAPTM4B, LDOC1, LEF1, LGALS3BP, LIF, LRRK2, LTA, LY9, LYZ, MAP3K11, MAPK12, MED1, MERTK, NFATC2, NR4A1, NR4A3, NRN1, NTN4, NTRK1, OBSCN, OSM, PDGFA, PHB1, PLAGL1, PLXNB1, PML, POLR1F, PPP2R5C, PRKCQ, PSMB4, PTCH1, PTGDR2, PTGIS, PTP4A3, PTPRC, PTPRK, PYCARD, RASSF8, RGS16, RGS18, RPS6KA2, S100B, S100P, SERPINF1, SET, SLC40A1, SMAD1, SNCA, SOCS2, SOX4, STX3, STX8, STYK1, SYNM, TBX21, TCF7, TEC, TIMP2, TLR2, TLR3, TNF, TNFRSF10A, TNFRSF18, TNFRSF4, TNFRSF8, TNFSF10, TNFSF13B, TRAF3IP2, TRIB3, TRPM2, TUBB4A, TWIST1, UBD, UBQLNL, VCL, VEGFA, XBP1, XRCC2, ZBTB16
Column: JEM_20211118_TableS2.xlsx-RNAseq-Fig_S2c-RNAseq-Cell_survival

Genes (89): ACTN1, ADGRA2, AIF1, ANXA2, APP, C5AR2, CCL20, CCL22, CCL23, CCL25, CCL3, CCL4, CCR1, CCR5, CCR6, CCR7, CD38, CD40, CH25H, CLU, CNR2, CSF2, CST3, CX3CR1, CXCR2, CXCR6, CYSLTR1, DAPK2, DDR1, EDN3, EGR3, ERBB3, F2R, FBN1, FCER1G, FGF2, FGR, FOXP3, FSCN1, GNLY, GPSM1, HLA-G, HRH4, IFNG, IGFBP3, IL12A, IL13, IL18, IL3, IL4, IL6R, IL7, JAG2, KIT, L1CAM, LEF1, LIF, LRRK2, MYH10, MYO1E, NR4A1, NRP2, OSM, PARD3, PDGFA, PLXNA4, PLXNB1, PLXND1, PRKCQ, PTGDR, PTGDR2, PTPRC, RAB13, ROBO1, S100B, SELP, SEMA5A, SERPINF1, SLAMF8, STX3, SUMO3, TLR2, TNF, TNFRSF8, TRAF3IP2, TRPM2, VEGFA, VIPR1, XCL1
Column: JEM_20211118_TableS2.xlsx-RNAseq-Fig_S2c-RNAseq-Homing_of_cells

Genes (84): ACTN1, ADGRA2, AIF1, ANXA2, APP, C5AR2, CCL20, CCL22, CCL23, CCL25, CCL3, CCL4, CCR1, CCR5, CCR6, CCR7, CD38, CD40, CH25H, CLU, CNR2, CSF2, CST3, CX3CR1, CXCR2, CYSLTR1, DAPK2, EDN3, EGR3, ERBB3, F2R, FBN1, FCER1G, FGF2, FGR, GNLY, GPSM1, HLA-G, HRH4, IFNG, IL12A, IL13, IL18, IL3, IL4, IL6R, IL7, JAG2, KIT, L1CAM, LEF1, LIF, LRRK2, MYH10, MYO1E, NR4A1, NRP2, OSM, PARD3, PDGFA, PLXNA4, PLXNB1, PLXND1, PRKCQ, PTGDR, PTGDR2, PTPRC, RAB13, ROBO1, S100B, SELP, SEMA5A, SERPINF1, SLAMF8, STX3, SUMO3, TLR2, TNF, TNFRSF8, TRAF3IP2, TRPM2, VEGFA, VIPR1, XCL1
Column: JEM_20211118_TableS2.xlsx-RNAseq-Fig_S2c-RNAseq-Chemotaxis

Genes (125): ADORA2B, APP, AZI2, BATF3, BLK, CADM1, CBX2, CCL23, CCL3, CCR6, CCR7, CD244, CD38, CD40, CD79A, CD86, CDKN2B, CLCF1, CNR2, CREB3L3, CSF2, CSF2RB, CST3, CXCR2, CYSLTR1, DGKZ, DLL1, DOCK8, DUSP5, E2F2, EGR3, ELK1, ERN1, F2R, FCER1G, FGF2, FOXP3, GADD45B, GNLY, GPS2, GZMB, HCAR1, HLA-A, HLA-B, HLA-G, HNRNPL, ID3, IFNG, IFNGR2, IGFBP3, IKZF2, IL12A, IL13, IL18, IL23R, IL3, IL4, IL4I1, IL5RA, IL6R, IL7, IRAK3, IRF8, ITGB8, ITPKB, JAG1, JAG2, KDM5D, KIT, KLRD1, LCP2, LEF1, LIF, LILRB1, LTA, LTB, LY9, MED1, MERTK, MPZL2, MSC, MYBL1, MZB1, NFATC2, NR2F6, NR4A1, NTRK1, OSM, PIK3AP1, POFUT1, PRKCQ, PTPRC, RPS6, SELP, SH2B3, SLAMF8, SLC40A1, SOCS2, SOX13, SOX4, SP3, ST8SIA1, TBX21, TCF4, TCF7, TEC, TLR2, TLR3, TLR6, TLR7, TNF, TNFRSF18, TNFRSF4, TNFRSF8, TNFSF10, TNFSF13B, TNFSF4, TRPM2, TWIST1, TXK, UBD, VEGFA, XBP1, XRCC2, ZBTB16
Column: JEM_20211118_TableS2.xlsx-RNAseq-Fig_S2c-RNAseq-Leukopoiesis

Genes (911): ABCG2, ABO, ABTB2, ACCS, ACE, ACTA2, ACTL9, ACTN1, ACVR2A, ADAMTS1, ADAMTS10, ADAMTS4, ADARB1, ADCY9, ADD2, ADGRA2, ADGRG1, ADGRG5, ADGRG6, ADORA2B, ADRB1, ADRB2, AEBP1, AFF2, AICDA, AIF1, AIM2, AJUBA, AK5, AKAP7, AKR1E2, ALKBH2, ALOX5AP, ALPK1, AMOTL1, ANKDD1A, ANKRD6, ANLN, ANP32D, ANPEP, ANXA2, ANXA3, AOAH, APBA1, APBA2, APOD, APP, ARHGAP31, ARHGAP32, ARHGAP42, ARMCX2, ARRDC3, ARSB, ASB13, ASIC1, ATL1, ATP6V0A1, AURKA, AZI2, B3GALNT1, B3GAT1, B4GALT6, BAG2, BATF3, BCAT1, BCL2L15, BCL6B, BCL7A, BEND4, BEND5, BFSP1, BHLHE41, BLK, BOD1, BOLA1, BRD3OS, BSPRY, C19orf38, C5AR2, C5orf15, C5orf34, C8orf82, CA2, CACNA1I, CACNA2D2, CADM1, CAMKK1, CAMTA1, CAPN14, CAPN3, CARMIL1, CARMIL3, CASZ1, CAVIN3, CBX2, CCDC106, CCDC124, CCDC141, CCDC144A, CCDC150, CCDC50, CCL20, CCL22, CCL25, CCL3, CCL4, CCR1, CCR5, CCR6, CCR7, CD160, CD200, CD24, CD244, CD248, CD300A, CD38, CD40, CD79A, CD86, CD93, CDC14B, CDC42BPB, CDC45, CDH23, CDHR1, CDK2AP1, CDKN2B, CDO1, CENPM, CENPW, CEP89, CFH, CH25H, CHDH, CHKA, CHN2, CHRNA6, CLC, CLCF1, CLEC2D, CLIC4, CLIP3, CLNK, CLU, CLYBL, CMC1, CMTM8, CNN3, CNNM4, CNOT12, CNR2, CNTLN, COBLL1, COCH, COL5A3, COL6A1, COL6A2, COL9A2, COLGALT2, COLQ, CORO6, CPA5, CPEB3, CPT1A, CPT1C, CREB3L3, CRISPLD1, CSF2, CSF2RB, CST3, CST7, CTBP1, CTDSPL, CTHRC1, CTSL, CTTNBP2NL, CX3CR1, CXCR2, CXCR6, CXXC5, CYB561, CYP1A1, CYP1B1, CYP2D6, CYRIA, CYS1, CYSLTR1, DACT3, DAPK1, DAPK2, DBN1, DBNDD2, DCBLD1, DCHS1, DDI1, DDIT4L, DDR1, DDX3Y, DDX46, DENND5A, DEPDC7, DEPP1, DGAT2, DGKZ, DHRS3, DHX32, DHX57, DIABLO, DLG4, DLL1, DMPK, DNAAF19, DNAH6, DNAJC12, DNAJC5B, DOCK1, DOCK3, DOCK8, DPY19L1, DPYSL4, DRC4, DSG2, DST, DTHD1, DUSP22, DUSP5, E2F2, EAF2, EBI3, EDN3, EFCAB13, EGFL6, EGR3, ELK1, EMD, EMID1, EML5, ENPP1, EPAS1, EPB41L2, EPB41L3, EPB41L4A, EPDR1, EPHB6, EPHX4, EPS8L1, ERBB3, ERN1, ESM1, EXOSC3, F2R, FADS1, FADS2, FAM120AOS, FAM171A1, FAM178B, FAM209B, FAM76A, FASTKD3, FBN1, FBP1, FBXL16, FBXO2, FBXO27, FBXO6, FCER1G, FCGBP, FCRL5, FCRL6, FGD2, FGF2, FGFBP2, FGR, FKBP11, FLT4, FMN1, FOXD4, FOXE1, FOXE3, FOXP3, FOXRED2, FRMD4B, FSCN1, FSD1, FSTL1, FTL, GADD45B, GAL3ST4, GAS7, GBP3, GCA, GCC1, GCNT2, GFOD1, GLB1L2, GLDC, GLT1D1, GMPR, GNAI1, GNB4, GNG4, GNG8, GNLY, GOLM1, GOLPH3L, GPA33, GPAT2, GPAT3, GPC2, GPHN, GPN2, GPR119, GPR141, GPR15, GPR25, GPR27, GPR45, GPR62, GPS2, GPSM1, GPT2, GRAMD1C, GRB10, GRIK5, GRIN3B, GSDMA, GSDME, GSTM1, GSTM2, GSTM3, GTSF1L, GUCY1B1, GYPE, GZMA, GZMB, GZMH, GZMK, H1-0, HACD1, HAUS4, HAUS6, HCAR1, HDX, HEMGN, HIP1R, HLA-A, HLA-B, HLA-C, HLA-DPA1, HLA-DPB1, HLA-DRA, HLA-G, HLF, HMHB1, HMOX1, HNF1B, HNRNPL, HOOK1, HOXB7, HPGD, HPGDS, HPN, HRH4, HS3ST3A1, HS3ST3B1, HSF4, HSPA4L, HSPA6, ICA1, ID3, IER3, IFI27, IFI30, IFIT1, IFIT3, IFNG, IFNGR2, IFTAP, IGFBP2, IGFBP3, IGSF8, IKZF2, IL12A, IL13, IL17F, IL17RB, IL18, IL23R, IL3, IL36A, IL4, IL4I1, IL5RA, IL6R, IL7, ILDR1, INAVA, INTS3, IPO9, IQSEC3, IRAK3, IRF8, ITGB8, ITPKB, JAG1, JAG2, JAKMIP3, JCHAIN, JPH4, JUP, KANK2, KCNA6, KCNH2, KCNIP2, KCNK1, KCNQ1, KCTD12, KDM5D, KIAA1671, KIAA1958, KIF19, KIF21A, KIF7, KIT, KLHL3, KLHL33, KLHL4, KLK1, KLRC2, KLRC3, KLRD1, KRT5, KXD1, L1CAM, LAG3, LAPTM4B, LARGE2, LAYN, LCE1B, LCP2, LDLRAD4, LDOC1, LEF1, LGALS3BP, LGALS4, LGALS9C, LGR6, LIAT1, LIF, LILRB1, LONRF3, LPAR5, LPCAT2, LRG1, LRP11, LRP5, LRRC20, LRRC27, LRRK2, LRRN3, LTA, LTB, LY9, LYPD3, LYRM4, LYZ, LZTS1, MAGI1, MAGI3, MAGIX, MAML3, MAN1C1, MANEAL, MAP1A, MAP3K11, MAP7, MAPK12, MAPK8IP2, MARVELD1, MB21D2, MBD3, MDGA1, ME1, MED1, MERTK, MEST, MEX3B, MGAT5B, MGLL, MID2, MLF1, MOB3B, MORC3, MPZL2, MRC2, MRPS21, MRPS28, MSC, MYBL1, MYH10, MYO1B, MYO1E, MYO7A, MYOF, MZB1, N4BP3, NAGLU, NAP1L2, NBEA, NCKAP5L, NCR2, NDFIP2, NDN, NDRG4, NDUFB3, NECAB3, NFATC2, NFIA, NHERF2, NHS, NHSL2, NID1, NKD2, NKG7, NLE1, NLRP2, NLRP6, NME8, NMUR1, NPAS2, NR2F6, NR3C2, NR4A1, NR4A3, NREP, NRIP1, NRN1, NRP2, NSG1, NTN4, NTRK1, NUBPL, NUDT12, NUGGC, OAS3, OBSCN, OLIG3, OR10A4, OR10G2, OR10G7, OR2AK2, OR2D2, OR3A1, OR3A2, OR4D1, OR4M1, OR51A4, OR51G1, OR52I2, OR52K2, OR8B4, OSBP2, OSM, P2RX5, P2RY1, PARD3, PARP16, PARP6, PASK, PATJ, PATL2, PAWR, PCGF5, PCLAF, PCSK5, PDCD6IP, PDE6G, PDE7B, PDGFA, PDLIM4, PDZK1, PEG10, PEMT, PERP, PEX12, PGGHG, PHB1, PHGDH, PI16, PIK3AP1, PILRA, PILRB, PIP5K1B, PLA2G4C, PLAGL1, PLEK, PLEKHA7, PLEKHG3, PLS3, PLTP, PLXNA4, PLXNB1, PLXND1, PMCH, PML, PMM1, PODXL2, POFUT1, POLR1F, POLR3F, PPARGC1B, PPFIBP1, PPFIBP2, PPP1R3B, PPP2R5C, PRAM1, PRKCQ, PROSER2, PRR11, PRR5L, PRSS23, PRXL2C, PSMB4, PSMD5, PTCH1, PTGDR, PTGDR2, PTGER2, PTGER3, PTGIR, PTGIS, PTH2R, PTK7, PTP4A3, PTPN14, PTPRC, PTPRK, PUSL1, PXDN, PYCARD, PYCR1, QPRT, RAB11FIP5, RAB13, RAB27B, RAB31, RAB34, RAB38, RAB43, RAB6B, RAD54L2, RADX, RALGPS2, RAMP1, RASGEF1A, RASSF8, RBM47, RBMS3, RCAN2, RCBTB2, REG4, RGL1, RGS16, RGS18, RGS9, RHOBTB3, RIBC2, RIMKLB, RMI2, RMND5B, RNF115, ROBO1, RPP40, RPS4Y1, RPS6, RPS6KA2, RRAGD, RSRC2, RTP5, S100B, S100P, S1PR5, SAC3D1, SCAMP5, SCARF1, SCPEP1, SDAD1, SDK1, SDR42E1, SELENON, SELP, SEMA5A, SERPINE2, SERPINF1, SESN3, SET, SETBP1, SETDB2, SGCE, SGPP2, SGSM1, SH2B3, SH3TC1, SHPK, SIVA1, SIX4, SLAMF7, SLAMF8, SLC12A7, SLC16A10, SLC16A5, SLC16A9, SLC17A3, SLC22A15, SLC22A23, SLC24A4, SLC25A16, SLC25A29, SLC25A43, SLC29A3, SLC35F3, SLC40A1, SLC43A2, SLC44A5, SLC4A11, SLC71A1, SLCO4C1, SMAD1, SMARCAD1, SMIM8, SMOX, SMPD3, SNCA, SNED1, SNRNP25, SNX24, SOBP, SOCS2, SORT1, SOX13, SOX4, SP3, SPAG1, SPATA6L, SPECC1, SPEF2, SPINK2, SPINT2, SPNS3, SPRED2, SPRY2, SRGAP3, ST8SIA1, STAC3, STEEP1, STK32C, STMN3, STOM, STRADB, STX10, STX3, STX8, STYK1, SULT1B1, SUMO3, SUOX, SYNGR2, SYNM, SYTL2, TAS2R20, TAS2R43, TBC1D4, TBC1D8B, TBX20, TBX21, TBXA2R, TCEA3, TCF4, TCF7, TEC, TEDC2, TENM1, TENT5C, TEP1, TGFBR3, THNSL1, TIMP2, TLR2, TLR3, TLR6, TLR7, TM6SF1, TMCC2, TMCC3, TMEM138, TMEM234, TMEM244, TMEM267, TMIGD2, TMTC4, TNF, TNFRSF10A, TNFRSF10D, TNFRSF18, TNFRSF4, TNFRSF8, TNFSF10, TNFSF13B, TOE1, TPRG1, TRAF3IP2, TRAPPC5, TRIAP1, TRIB3, TRIM16, TRIM61, TRIO, TRMT10C, TRMT6, TRPC3, TRPM2, TRPM6, TSFM, TSPAN15, TSPAN33, TSPAN4, TSPYL5, TTC21A, TTC28, TTN, TUBB4A, TUBB6, TUBG1, TUSC3, TWIST1, TXK, TXNRD3, UBD, UBE2E2, UBE2F, UBQLNL, ULBP1, ULBP2, UNC45B, USHBP1, USP19, USP6NL, USP9Y, UST, VAMP5, VASH1, VCL, VEGFA, VIPR1, VLDLR, VSIG1, VSIG8, WASF1, WASHC1, WDR3, WDR45, WDR91, WHRN, WNT5B, XBP1, XCL1, XCL2, XRCC2, YJU2, ZBED8L, ZBTB16, ZC4H2, ZFHX3, ZFP28, ZFY, ZFYVE9, ZG16B, ZNF114, ZNF117, ZNF154, ZNF2, ZNF215, ZNF223, ZNF229, ZNF233, ZNF283, ZNF285, ZNF311, ZNF347, ZNF418, ZNF442, ZNF502, ZNF532, ZNF578, ZNF595, ZNF629, ZNF671, ZNF677, ZNF695, ZNF704, ZNF711, ZNF730, ZNF761, ZNF772, ZNF780A, ZNF793, ZPR1, ZSCAN18, ZSCAN23, ZSWIM1
Column: JEM_20211118_TableS2.xlsx-RNAseq-Fig_S2c-RNAseq-Malignant_solid_tumor

Genes (80): ACE, ACTA2, ADCY9, ADORA2B, ADRB1, ADRB2, ANXA3, CCL22, CCR1, CCR5, CCR7, CD200, CD86, CHRNA6, COCH, CPA5, CSF2RB, CX3CR1, CYSLTR1, DDR1, DNAAF19, DUSP22, E2F2, EBI3, FOXP3, FRMD4B, FSTL1, GSDMA, GSTM1, GZMA, GZMB, HLA-A, HLA-DPB1, HLA-G, HRH4, IFNG, IGFBP3, IL12A, IL13, IL17F, IL17RB, IL18, IL4, IL5RA, IL6R, IRAK3, KIT, LAG3, LRRK2, LTA, LYZ, MERTK, MGLL, OSM, PDE7B, PLEKHA7, PTGDR, PTGER2, PTGER3, PTPRC, PYCARD, SOCS2, SPAG1, SUMO3, TBX21, TBXA2R, TLR2, TLR3, TLR7, TNF, TNFRSF4, TNFRSF8, TNFSF4, TRAF3IP2, TRIO, TRPC3, TRPM2, TUBB4A, TUBG1, VEGFA
Column: JEM_20211118_TableS2.xlsx-RNAseq-Fig_S2c-RNAseq-inflammation_of_respiratory_system_component

Genes (45): AICDA, CCR1, CCR5, CCR6, CCR7, CD40, CD86, CH25H, DOCK8, DUSP22, E2F2, FCER1G, FOXP3, HRH4, ID3, IFNG, IL13, IL17RB, IL23R, IL4, IL5RA, IRAK3, IRF8, ITPKB, JCHAIN, LTA, LTB, MERTK, MGAT5B, MYBL1, NFATC2, PIK3AP1, PTGDR2, PYCARD, RGS16, SCARF1, SELP, TBX21, TLR2, TLR7, TMEM234, TNF, TNFSF10, TNFSF13B, TRAF3IP2
Column: JEM_20211118_TableS2.xlsx-RNAseq-Fig_S2c-RNAseq-production_of_antibody

Genes (84): ADRB1, ADRB2, AIM2, ALOX5AP, ANXA2, ANXA3, APOD, APP, CCL22, CCL3, CCL4, CCR1, CCR5, CCR6, CCR7, CD38, CD40, CD86, CD93, CFH, CNR2, CSF2, CSF2RB, CX3CR1, CXCR2, CYSLTR1, E2F2, EPAS1, F2R, FCER1G, FGF2, FOXP3, HLA-A, HMOX1, IFNG, IGFBP3, IL12A, IL13, IL17RB, IL18, IL23R, IL36A, IL4, IL5RA, IL6R, IRF8, LAG3, LCP2, LIF, LRP5, LRRK2, LTA, LTB, NFATC2, NR3C2, NR4A1, OSM, PDGFA, PLTP, PRKCQ, PTGDR2, PTGER3, PTGIR, S100B, SELP, SERPINE2, SGPP2, SOCS2, SPINT2, TBX21, TLR2, TLR3, TLR7, TNF, TNFRSF10A, TNFRSF18, TNFRSF4, TNFRSF8, TNFSF10, TNFSF4, TRAF3IP2, TRPM2, VEGFA, XCL1
Column: JEM_20211118_TableS2.xlsx-RNAseq-Fig_S2c-RNAseq-Celluar_infiltration

Genes (73): ADRB2, AIM2, APOD, APOE, BCL11B, C1QTNF6, CCL22, CCL3, CCL4, CCR1, CCR2, CCR6, CCR7, CD38, CD86, CD93, CFH, CIITA, CX3CR1, CYP2J2, EPAS1, ESR1, F2R, FCER1G, FOXP3, HAVCR1, HLA-A, HSPB1, IGFBP3, IL17A, IL17RB, IL18, IL21, IL36A, IL4, IL5, IL6R, IL9, ITGA1, ITGAD, ITGB3, LGALS3, LRP6, LTB, LTBR, MAP4K3, MMP14, NCF1, NR1H3, NR3C2, NR4A1, P2RX7, PLEC, PTGDR2, PTGER3, PTGIR, PTGS2, RIPK2, RORC, RPL13A, S100A4, SELP, SERPINE2, SPHK1, SPINT2, STING1, TGM2, TLR2, TLR3, TLR7, TNFRSF21, TNFRSF8, TNFRSF9
Column: JEM_20211118_TableS2.xlsx-RNAseq-Fig_S2d-RNAseq-Cellular_infiltrationby_leukocutes

Genes (49): AICDA, APOE, B3GNT5, BANK1, C1QTNF6, CCR1, CCR2, CCR6, CCR7, CD180, CD86, CH25H, CIITA, E2F2, ESR1, FCER1G, FOXP3, HLA-DOA, ID3, IL17A, IL17RB, IL21, IL4, IL5, IL5RA, IL9, IRAK3, IRF7, IRF8, ITGB3, JCHAIN, LAX1, LGALS3, LTB, LTBR, MGAT5B, NHEJ1, PTGDR2, PTGS2, RGS16, RIPK2, RSAD2, SCARF1, SELP, TLR2, TLR7, TNFRSF21, TNFRSF9, TNFSF13B
Column: JEM_20211118_TableS2.xlsx-RNAseq-Fig_S2d-RNAseq-Production_of_antibody

Genes (732): AAK1, AARD, ABLIM1, ABO, ABTB2, ACACB, ACE, ACTL9, ACTN1, ACVR1C, ACVR2A, ADAMTS10, ADAMTS4, ADAMTSL4, ADARB1, ADCY1, ADD2, ADGRA2, ADGRG1, ADGRG6, ADHFE1, ADORA2B, ADRB2, AEBP1, AFAP1L2, AFF2, AGRN, AICDA, AIF1, AIM2, AJUBA, AK5, AKAP5, AMOTL1, ANKH, ANKRD16, ANPEP, ANXA3, ANXA9, APBB2, APLP1, APOD, APOE, APOL4, ARHGAP32, ARHGEF12, ARL11, ARMCX1, ARMCX2, ASIC1, ATP6V0A4, ATP9A, AUTS2, B3GALNT1, B3GAT1, B3GNT5, B4GALT6, BACE2, BAG2, BAMBI, BANK1, BCL11B, BCL6B, BEND4, BEND5, BIN1, BMP2K, BMP4, BRD3OS, BTBD9, C11orf21, C19orf38, C1QTNF6, C1orf21, C4BPB, C5orf15, C8orf82, CA2, CA6, CACNA1D, CACNA1I, CACNA2D2, CADM1, CALCRL, CALHM2, CAMKK1, CAMTA1, CARMIL1, CASZ1, CAVIN1, CBX2, CCDC106, CCDC124, CCDC144A, CCDC3, CCL22, CCL25, CCL4, CCNG2, CCR1, CCR2, CCR6, CCR7, CCR8, CD180, CD200, CD24, CD248, CD300A, CD38, CD46, CD52, CD86, CD93, CDHR1, CDK14, CDKN2B, CENPM, CFH, CH25H, CHDH, CHKA, CHRNA6, CIBAR1, CIITA, CLCF1, CLDN12, CLEC12A, CLNK, CLYBL, CNN3, CNTLN, COA3, COLQ, CPA5, CPEB2, CPQ, CREB3L3, CRISPLD1, CSF3R, CST3, CST7, CTDSPL, CTSL, CTTNBP2NL, CX3CR1, CXCL13, CXCR1, CXCR6, CXXC5, CYP1B1, CYP2J2, CYP2S1, CYRIA, DAB2, DACT3, DAPK2, DBNDD2, DCAF11, DCAF6, DCBLD1, DCHS1, DDI1, DDIT4L, DDX3Y, DDX60L, DENND5A, DEPP1, DGCR6L, DHX32, DLC1, DLG4, DLG5, DLL1, DMPK, DNAAF19, DNAAF3, DNAJC5B, DNAJC6, DOCK1, DOCK5, DSG2, DST, DTHD1, DZIP1, E2F2, E2F5, EEPD1, EGFL6, EIF4A3, ELK1, EMD, ENO3, EPAS1, EPB41L3, ERN1, ESM1, ESR1, EVA1C, F2R, F5, FADS1, FADS2, FAM169A, FAM186B, FAM76A, FAM78B, FANK1, FBN1, FBP1, FBXO15, FBXO2, FBXO27, FCER1G, FCRL5, FCRL6, FGD2, FGF2, FGR, FKBP10, FKBP11, FOSL2, FOXE1, FOXE3, FOXP3, FSCN1, FSTL1, G0S2, GAB1, GAS7, GCNT2, GEM, GLCCI1, GLT1D1, GMPR, GNAI1, GNB4, GNG4, GNG8, GNLY, GNPDA1, GOLGA7B, GOLIM4, GPA33, GPC2, GPR135, GPR141, GPR27, GPR84, GPS2, GRAP2, GRB10, GREM2, GRIK5, GRIN2D, GRPEL2, GSDME, GSTM1, GSTO2, GUCY1B1, GZMH, GZMK, GZMM, H1-0, HAUS4, HAVCR1, HCAR1, HDAC9, HES1, HKDC1, HLA-A, HLA-C, HLA-DMB, HLA-DOA, HLA-DPA1, HLA-DPB1, HLA-DRA, HLA-G, HMGN3, HMHB1, HNF1B, HOMER1, HOOK1, HOPX, HPN, HSF2BP, HSF5, HSPA4L, HSPA6, HSPB1, HVCN1, ICA1, ID3, IER3, IFI27, IFI6, IFIT1, IFIT3, IFITM10, IFNGR2, IFTAP, IGFBP2, IGFBP3, IGSF8, IKZF2, IL12RB1, IL17A, IL17F, IL17RB, IL18, IL18RAP, IL21, IL26, IL3, IL36A, IL4, IL4I1, IL5, IL5RA, IL6R, IL7, ILDR2, ILKAP, INAVA, IRAK1, IRAK3, IRF7, IRF8, IRS1, ITGA1, ITGA6, ITGAD, ITGB3, ITGB8, JAG1, JAK2, JAML, JCHAIN, JPH4, JUP, KANK2, KCNA6, KCNH2, KCNK1, KIAA1671, KIF19, KIT, KLF2, KLF3, KLF5, KLHDC4, KLHDC7B, KLHL33, KLHL35, KLK1, KLRC2, KLRD1, KRABD1, KRT18, KRT5, KRTAP12-3, KYAT1, L3HYPDH, LAPTM4B, LARGE2, LAX1, LAYN, LDLRAD4, LDOC1, LGALS3, LGALS3BP, LGMN, LGR6, LIF, LILRB1, LIME1, LIMS1, LMCD1, LMNA, LPAR5, LPL, LRCH1, LRG1, LRP11, LRP6, LRRN1, LRRN3, LTB, LTBR, LTK, LY9, LYPLAL1, LZTS1, MAGI1, MAK, MAML3, MAP1LC3A, MAP4K3, MARVELD1, MB21D2, MED14, MEOX1, MEST, MEX3B, MFSD6L, MGAT5B, MIS12, MMP14, MOB3B, MOCOS, MPZ, MRC2, MREG, MRPL52, MRPL54, MRPS21, MSC, MT1M, MTSS1, MUC1, MX1, MYH10, MYL9, MYO1B, MYO1E, MYO3B, MYO6, MYOF, N4BP3, NAALADL1, NACC1, NAP1L2, NCBP1, NCF1, NCKAP5L, NCR2, NDN, NDRG4, NDUFS6, NEDD4, NEDD4L, NHEJ1, NHP2, NHSL2, NICOL1, NID1, NID2, NKG7, NKRF, NLRP6, NME8, NOX5, NR1D1, NR1H3, NR3C2, NR4A1, NR4A2, NREP, NRIP1, NRIP3, NRN1, NRP2, NRSN2, NTN4, NTRK1, NUDT12, NUGGC, OAS3, OLIG3, OPA3, OR8B4, OSBP2, OSCP1, OXER1, P2RX7, P2RY1, P2RY11, PARD3, PAWR, PCGF5, PCSK5, PDLIM4, PDZK1, PEG10, PGGHG, PI16, PILRB, PITPNB, PLA2G4C, PLEC, PLEK, PLEKHG3, PLPP1, PLS3, PLXNA3, PLXNA4, PNKD, PODXL2, POFUT1, POLE4, PPFIA3, PPFIBP1, PPP1R3B, PQBP1, PRAM1, PROS1, PRR36, PRSS23, PRXL2B, PRXL2C, PSTPIP2, PTGDR, PTGDR2, PTGER2, PTGER3, PTGIR, PTGIS, PTGS2, PTH2R, PTK7, PTPRK, PTRH1, PXDC1, PXDN, RAB13, RABIF, RAMP1, RAP1GAP2, RASD1, RASGEF1A, RASSF4, RASSF8, RBM47, RBMS3, RCAN2, RCOR2, REM2, RGS16, RGS18, RHOBTB3, RIC3, RIGI, RIMKLB, RIPK2, RNF115, RNF157, RNF213, ROBO1, ROPN1L, RORC, RPL13A, RPLP0, RPS14, RRAGD, RSAD2, RSRP1, RTKN, RTP5, RXRA, S100A4, S100P, S1PR5, SAC3D1, SAMD3, SBF2, SCARF1, SDAD1, SDK1, SELP, SERPINE2, SERPINH1, SFT2D3, SGCE, SGSM1, SH2D4A, SH3BP5, SH3BP5L, SHISA2, SHISAL2A, SIRPB1, SLC16A10, SLC16A5, SLC16A9, SLC24A4, SLC26A4, SLC35E4, SLC35F3, SLC39A11, SLC43A1, SLC4A8, SLC71A1, SMAD1, SMPD3, SNAI1, SNCA, SNX24, SOX18, SOX4, SP110, SP3, SPAG4, SPEF2, SPESP1, SPHK1, SPINT1, SPINT2, SPRED2, SRD5A1, SRGAP3, STAC3, STING1, STON2, STX1B, STX8, STYK1, SULT1B1, SUOX, SYNM, SYP, TANC1, TARP, TAS2R43, TC2N, TCEA3, TCF4, TCF7, TCF7L2, TENT5A, TFPI, TGFB1I1, TGFBR3, TGFBRAP1, TGM2, THAP10, THRA, THY1, TIAM1, TIGIT, TIPE3, TLR2, TLR3, TLR7, TMED3, TMEM213, TMEM244, TMIGD2, TMTC2, TMUB1, TNFRSF21, TNFRSF8, TNFRSF9, TNFSF11, TNFSF13B, TNNT1, TNNT3, TOE1, TOPORS, TP53I13, TPM2, TPRG1, TRADD, TRIB2, TRIM16, TRIM22, TRIM47, TRIM5, TRIM6, TRIM6-TRIM34, TRIO, TRIQK, TRO, TRPM6, TSC22D3, TSLIG3C, TSPAN15, TSPAN18, TSPAN4, TSPYL5, TTC22, TTC28, TUBB6, TUSC3, TWIST1, UACA, UBE2E2, UBE3D, UBXN11, ULBP1, UNC13B, USP18, USP5, USP9Y, UTS2R, VASH1, VIPR1, VLDLR, VWDE, WASF1, WHRN, WNT5B, XDH, ZBTB16, ZBTB7C, ZDHHC4, ZFHX3, ZFY, ZFYVE9, ZGPAT, ZNF114, ZNF154, ZNF215, ZNF223, ZNF229, ZNF251, ZNF285, ZNF385A, ZNF415, ZNF418, ZNF442, ZNF491, ZNF502, ZNF528, ZNF532, ZNF610, ZNF626, ZNF629, ZNF677, ZNF695, ZNF711, ZNF80, ZNF835, ZSCAN18
Column: JEM_20211118_TableS2.xlsx-RNAseq-Fig_S2d-RNAseq-Tumorigenesis_of_tissue

Paper: PMC8548914 (part 1 of 2)
